Gene lists read by software from the paper's tables and supplementary files (Rummagene). Names were converted to human gene symbols, whatever the organism studied; row order is not kept.

Genes (11): ANGPTL4, APOA5, APOB, APOC2, APOC3, APOE, LDLR, LIPA, LPA, LPL, PCSK9
Column: hcg-15-e003712-s003.xlsx-Table_3-Unnamed_1

Genes (8): ABCG8, APOE, CELSR2, MARK3, PROZ, RBM47, SNX17, TRIM5
Column: hcg-15-e003712-s003.xlsx-Table_S8-Unnamed_3

Genes (127): ABCF2, ABCG8, ACADM, ADD2, AFG2B, APP, ARHGAP25, ARID3A, ASIC2, ATP10A, ATXN10, BCL2, BNC2, C10orf71, C5orf52, CACNA1A, CAMK2G, CCDC171, CDH13, CELSR2, CHPF2, CITED2, CNTLN, CNTN5, CORO7-PAM16, CRTAC1, CSNK2A1, CUX2, CYTH1, DACH1, DCAF4L2, DLX5, DMRT2, DTNBP1, DYSF, EML1, FHIT, GALNT17, GALNT5, GFRA1, GHRH, GNGT1, GRID1, GRID2, HACD2, HADH, HELZ, HLCS, HNF4G, HPGDS, IFT172, IL20RA, IL2RB, IRF2, KDM2B, KIF1A, KIT, KITLG, KLF13, LCORL, LMNTD1, LPP, LRRC7, MAP3K7, MCM6, MSANTD3-TMEFF1, MSH4, MTSS1, MYT1, NCALD, NPW, NREP, NRXN1, OSBPL6, P4HA2, PCDH15, PCDH9, PDE4D, PGBD5, PPP2R2B, PRAMEF2, PRKG1, PROZ, PTPN14, RBFOX1, RBFOX3, RBM47, RETSAT, RHBDD1, RMI2, RORA, SACK1F, SDHAF3, SETD1B, SGCZ, SH2D4A, SH3GL2, SLC44A5, SNAPC3, SORBS2, SORCS2, SPATA16, SPATS1, SRXN1, SSUH2, ST6GAL1, SUGCT, TAFA5, TENM3, THADA, TLR1, TMEM200A, TNS3, TRIM5, TRPM5, TSNARE1, TYW1B, UBE2L3, UNC5B, UPK2, VIT, VRTN, VWC2, WSCD1, WWOX, XCL1, ZNF326
Column: hcg-15-e003712-s002.xlsx-Table_S2-Unnamed_3

Genes (365): ABCA1, ABCA8, ABCG8, ABO, ABTB3, ACER2, ACTR2, ACTRT2, ACVR2A, ADAMTS7, ADGRL3, ADORA2A, AGT, AHDC1, AKAP12, AKAP13, ALDH2, ANGPTL4, ANKRD55, ANKS1A, ANP32B, APOB, APOE, APOH, ARHGAP15, ARHGAP26, ARHGAP42, ARHGEF12, ARHGEF26, ARID4A, ARL15, ARL5B, ARVCF, ASZ1, ATF3, ATP1B1, ATP2B1, ATXN2, B4GALNT2, B9D2, BCAP29, BCAS3, BLTP3A, BMAL1, BMP1, BMPR1B, BSND, C1GALT1, C1S, C2, C5, CABIN1, CALCRL, CARMIL1, CAVIN1, CCDC92, CCDC97, CCM2, CDC123, CDC25A, CDH13, CDK18, CDKN2B, CELSR2, CENPW, CEP120, CETP, CFAP161, CFDP1, CFTR, CMIP, CNNM2, CNNM4, COG5, COL4A1, COL4A2, COL4A4, COL6A3, CPLX4, CTAGE1, CUX2, CWF19L2, CXCL12, CXCL8, DAB1, DAB2IP, DAGLB, DCLK2, DENND5A, DHX38, DMXL1, DNAH10, DNAJC13, DOCK5, DOCK9, DPYD, EDN1, EDNRA, EFCAB13, EHBP1, ELL, EML1, ENTREP1, ETV1, EXOC3L2, EXOC6, FBF1, FBN2, FBXL20, FCHO1, FDX1, FER, FES, FGD5, FGD6, FGF1, FGF5, FHL5, FIGN, FKBP5, FLT1, FN1, FNDC1, FNDC3B, FOXC1, FURIN, GALNT13, GALNT2, GDPD5, GEM, GGT7, GIGYF2, GIP, GOSR2, GPC5, GPR149, GRK3, GUCY1A1, GUK1, HDAC9, HDGFL1, HECTD4, HGFAC, HHIPL1, HIVEP2, HMGCR, HNF1A, HNRNPUL1, HOXC4, HSD17B12, HSF2BP, HTRA1, IGF2BP2, IGF2R, IL38, IL6R, ILRUN, ITGA1, ITIH4, JAKMIP1, JCAD, KAT2A, KCNAB1, KCNB2, KCNE2, KCNH7, KCNK5, KDF1, KIAA1217, KLF4, KSR2, LAMB2, LDLR, LDLRAD2, LIPA, LIPC, LIPG, LMOD1, LNX1, LOX, LPA, LPL, LRFN2, LRP1, MACC1, MAD1L1, MAD2L1, MAFB, MAGI3, MAP1B, MAP1S, MAP3K7CL, MAP9, MARCHF1, MAST4, MAT2A, MC4R, MCF2L, MCL1, MERTK, MIA3, MICA, MMP13, MMP24, MORN1, MPHOSPH10, MRAS, MRPS6, MRTFA, MSL2, MTAP, MTHFD1L, MYH11, MYL2, MYO9B, N4BP2L2, NAA25, NAT2, NBEAL1, NCOA6, NDUFA12, NEDD9, NEK9, NFIB, NGF, NME7, NOA1, NOS3, NPC1, NRP1, NUP210, OR52E4, OSM, PALLD, PARP1, PARP12, PAX5, PCNX3, PCSK9, PDGFD, PDLIM5, PDS5B, PECAM1, PGPEP1, PHACTR1, PHB1, PID1, PKD1, PKD1L3, PKD2L1, PLCB2, PLCE1, PLCG2, PLCL1, PLEKHA7, PLEKHG1, PLG, PLPP3, PPFIA1, PPHLN1, PPP1R12B, PPP2R3A, PRDM16, PRDM6, PREX1, PRIM2, PRKCE, PRKG1, PROCR, PSRC1, PTK7, R3HCC1L, RASGEF1B, RBPMS2, REST, RGL3, RHOA, ROPN1L, RRBP1, RRP1B, RSBN1, RSPH6A, SAP130, SCAF11, SCARB1, SCML4, SCUBE1, SELENOI, SERPINH1, SH2B3, SHOC1, SHROOM3, SIPA1, SKI, SLC18A1, SLC22A1, SLC22A2, SLC22A4, SLC25A21, SLC2A12, SMAD2, SMAD3, SMAD7, SMAD9, SMG6, SNRPD2, SORT1, SOX6, SPECC1L, SPNS3, SREBF1, SRFBP1, ST3GAL4, STAG1, STN1, STOML1, SVEP1, SWAP70, TBX20, TBX3, TBXAS1, TCF21, TCF7L2, TDRKH, TEK, TENT4A, TENT5A, TGFB1, THADA, THSD7A, TMEM106B, TMEM41B, TMOD4, TNS1, TRIB1, TRIM5, TRPA1, TRPM3, TSPAN14, TSPAN9, TTC39B, TUB, UBE2Z, UMPS, UNC13D, UNC5C, USP43, VEGFA, VPS11, VPS33B, VWDE, WDR12, WIPI1, WT1, XKR4, ZC3HC1, ZFPM2, ZHX3, ZNF335, ZNF507, ZNF652, ZNF77, ZNF787, ZNF827, ZNF831
Column: hcg-15-e003712-s002.xlsx-Table_S3-Unnamed_14

Genes (12): ANGPTL4, APOA5, APOB, APOC2, APOC3, APOE, IFIT1B, LDLR, LIPA, LPA, LPL, PCSK9
Column: hcg-15-e003712-s002.xlsx-Table_S7-Unnamed_2

Genes (1803): AADAT, AAK1, ABCA12, ABCA3, ABCB10, ABCB8, ABCF2, ABCG4, ABCG5, ABCG8, ABHD1, ABHD12B, ABLIM2, ABRACL, ABRAXAS1, ACO1, ACOX3, ACRV1, ACSL1, ACTA1, ACTA2, ACTBL2, ACVR1, ACVR1C, ADAM19, ADAMTS1, ADAMTS14, ADAMTS5, ADAP2, ADCY1, ADCY10, ADCY5, ADCY9, ADD2, ADGRL1, ADIRF, ADK, ADORA2B, ADPRHL1, ADRA2C, ADSL, AFF4, AFG2B, AFMID, AGAP3, AGAP6, AGBL5, AGPS, AGR2, AGR3, AGT, AGXT, AHCYL1, AHR, AIFM3, AKNAD1, AKR1C1, AKR1C2, AKR1E2, ALDOB, ALG1, ALX3, AMDHD2, AMIGO1, AMN, AMPD2, ANAPC16, ANGPT4, ANKMY1, ANKMY2, ANKRD22, ANKRD37, ANKRD53, ANKRD54, ANKRD55, ANKRD7, ANKRD9, ANKS3, ANTXR1, ANXA13, ANXA4, ANXA7, AP3M1, APBB1, APBB2, APC, APIP, APLF, APOBEC2, APOBEC3F, APOBEC3G, APOBEC3H, APOC1, APOC2, APOC4, APOE, APOL1, APOL2, APOL3, APOL4, APP, ARCN1, ARF6, ARFGAP1, ARFIP2, ARFRP1, ARHGAP18, ARHGAP22, ARHGAP25, ARHGAP42, ARL8B, ARV1, ASAH2, ASCC1, ASF1B, ASIC2, ASIC3, ASNS, ASPRV1, ATAD1, ATAD5, ATF4, ATF7IP2, ATG4B, ATG5, ATG9B, ATIC, ATL1, ATOH1, ATP10A, ATP11A, ATP1B1, ATP2B4, ATP4B, ATP5MG, ATP5PF, ATP6V0C, ATP6V1B1, ATP6V1B2, ATPSCKMT, ATRAID, ATXN10, ATXN7L1, ATXN7L2, AVPR1A, B2M, B3GALT4, BABAM2, BAG5, BAIAP2L2, BAIAP3, BAK1, BARD1, BAZ1B, BCAM, BCAT1, BCL11A, BCL11B, BCL3, BCL6, BCL7B, BCL9L, BCLAF1, BEGAIN, BEND3, BEST2, BHLHE40, BHLHE41, BIRC5, BIRC7, BLCAP, BLMH, BLOC1S3, BLOC1S4, BLOC1S6, BLTP3A, BLZF1, BMPR1A, BMPR1B, BOK, BPI, BPTF, BRICD5, BRME1, BST1, BTBD3, BTF3L4, BZW2, C10orf105, C10orf143, C10orf53, C10orf71, C11orf42, C12orf56, C13orf46, C16orf89, C16orf96, C17orf58, C19orf53, C19orf67, C1D, C1GALT1C1L, C1QTNF1, C1QTNF6, C1QTNF7, C1QTNF8, C1orf198, C20orf202, C20orf204, C22orf23, C2CD2L, C2orf42, C2orf68, C5orf46, C5orf52, C5orf58, C7orf57, C8orf48, CACNA1H, CACNA1I, CACNG1, CACNG2, CACNG4, CACNG6, CACNG7, CACNG8, CAD, CADM4, CAMK2G, CAMK4, CAMKMT, CANT1, CAPG, CAPN10, CAPN9, CARD10, CARD14, CASKIN1, CASP3, CAVIN3, CAVIN4, CBL, CBLC, CBX4, CBX7, CBX8, CC2D1A, CC2D2A, CCDC116, CCDC121, CCDC14, CCDC154, CCDC181, CCDC28A, CCDC40, CCDC71L, CCDC85C, CCDC91, CCKBR, CCL1, CCL11, CCL13, CCL2, CCL7, CCL8, CCNA1, CCNF, CCNI2, CCNK, CCSAP, CCT5, CD207, CD24, CD38, CD3D, CD3E, CD3G, CD44, CD93, CDC42BPB, CDC42EP1, CDC42EP5, CDC42SE2, CDH13, CDH23, CDHR3, CDIP1, CDK13, CDK5, CDKL1, CDKN2AIP, CDKN2C, CDON, CDPF1, CDRT15, CDRT4, CDS1, CEACAM16, CEACAM19, CEBPZ, CEBPZOS, CELSR1, CELSR2, CENATAC, CENPA, CENPF, CENPU, CEP112, CEP290, CEP295NL, CERK, CFAP184, CFAP276, CFAP70, CFAP96, CFAP97, CGREF1, CHAT, CHCHD1, CHEK1, CHIC2, CHPF2, CHST3, CIB4, CIITA, CIMIP2C, CINP, CITED2, CKB, CKM, CLASP2, CLASRP, CLCA1, CLCA2, CLCA4, CLCC1, CLCN3, CLDN9, CLEC16A, CLEC4F, CLINT1, CLOCK, CLPTM1, CMBL, CNGA4, CNOT3, CNPY1, CNRIP1, CNTN2, COA8, COG2, COL11A2, COL20A1, COL24A1, COMMD9, CORO7, COX10, COXFA4L3, CPD, CPZ, CRAMP1, CREBBP, CRIM1, CRISPLD1, CRKL, CRLF3, CRPPA, CRYBG1, CRYGN, CSF1, CSF2RB, CSGALNACT1, CSNK2A1, CSTF2T, CTDSPL2, CTNNBL1, CTSO, CUL4A, CUTA, CXCR5, CXXC4, CYB561D1, CYFIP2, CYP26B1, CYP46A1, CYRIA, CYTH1, CYTH4, CYTIP, CYTL1, CYYR1, DAAM2, DAND5, DAP, DAXX, DCAF15, DCAF6, DCLK1, DCPS, DCTD, DCUN1D2, DDC, DDIT4, DDX1, DDX25, DDX4, DDX6, DEFB132, DEGS2, DEMA1, DEPDC1B, DEXI, DHPS, DHRS3, DKK1, DLC1, DLGAP4, DLK1, DLX5, DLX6, DMAC2L, DMRT1, DMRT2, DMRT3, DMRTA2, DNAAF1, DNAAF10, DNAAF2, DNAAF8, DNAH17, DNAH6, DNAI7, DNAJA3, DNAJB7, DNAJC5, DNAJC5G, DNAJC9, DNASE1, DNASE1L2, DNHD1, DOCK2, DOK7, DPAGT1, DPRX, DPT, DPY19L2, DPYSL3, DPYSL5, DRC11L, DRC12, DRGX, DSN1, DSTYK, DTNBP1, DTX3L, DTYMK, DUOX1, DUOX2, DUOXA1, DUOXA2, DUSP28, DUSP6, DYNC1H1, DYNC2LI1, DYSF, E4F1, EBF3, ECD, ECI1, ECT2L, EDEM1, EEF1A2, EEF2KMT, EEIG2, EFCAB10, EFCAB5, EI24, EIF2AK2, EIF2B4, EIF3D, EIF3L, EIF4A3, EIF5, ELAPOR1, ELFN2, ELMOD3, ELOB, ELOVL7, EME2, EMILIN1, EN2, ENGASE, ENPP6, EPB41L2, EPB41L4A, EPS15, EPS8L3, ERCC1, ERCC2, ERCC6, ERGIC2, ERMN, ERP44, ETFRF1, ETNK2, EVI2A, EVI2B, EVL, EVX2, EXOC3L2, EXOC3L4, F10, F5, F7, FAF1, FAHD1, FAM110A, FAM114A1, FAM149B1, FAM170B, FAM184A, FAM25A, FAM89A, FAM91A1, FAN1, FAR2, FARP2, FARSA, FAS, FBLN1, FBXL5, FBXO48, FBXW10B, FBXW9, FEZ1, FEZ2, FGA, FGFBP1, FGFBP2, FGG, FHIP1B, FIGLA, FJX1, FKBP1A, FLRT2, FLYWCH1, FLYWCH2, FN1, FNDC11, FNDC4, FNDC7, FNDC9, FNIP1, FOSB, FOSL2, FOXA2, FOXD4, FOXP4, FOXRED1, FOXRED2, FRG1, FRMD3, FSAF1, FSHR, FZD9, GAA, GABPA, GABRA2, GABRG1, GABRP, GADD45GIP1, GALNT11, GALNT17, GALNT2, GALNT5, GALNTL5, GALR3, GAS6, GATM, GBP4, GBP6, GBP7, GBX1, GCAT, GCDH, GCKR, GDF9, GEMIN7, GET3, GFER, GFPT1, GGA1, GGCX, GHRH, GIMAP1, GIMAP2, GIMAP4, GIMAP5, GIMAP6, GIMAP7, GIMAP8, GKN1, GLIS2, GLRB, GLRX3, GLUD1, GLYR1, GMCL1, GMEB2, GMPR, GNAI3, GNLY, GNPAT, GNPDA2, GNPTG, GNS, GOLGA8H, GOLGA8K, GOLGA8Q, GOLGA8R, GOLT1A, GOSR1, GPAT3, GPATCH11, GPBP1, GPC1, GPD2, GPN1, GPR151, GPR35, GPR4, GPR61, GPSM2, GRAMD4, GRAP2, GRIA2, GRID1, GRK1, GRTP1, GSPT1, GSTM1, GSTM2, GSTM3, GSTM4, GSTM5, GTF3C2, GTSE1, GUCY1A1, GUCY1B1, GUF1, H1-0, H2AX, HAAO, HACD2, HAVCR1, HAVCR2, HBD, HBE1, HBG2, HBP1, HDAC9, HDLBP, HEATR5B, HEBP2, HECA, HELQ, HELZ, HELZ2, HENMT1, HHIPL1, HIC2, HINFP, HLA-DMA, HLA-DMB, HLA-DOA, HLA-DPA1, HLA-DPB1, HMBS, HMGA1, HMOX2, HNF4G, HNRNPA3, HNRNPCL1, HOOK2, HOXD1, HOXD3, HOXD4, HOXD8, HOXD9, HPF1, HPGDS, HPSE, HPX, HS2ST1, HS3ST1, HS3ST3B1, HS3ST6, HSBP1, HSD17B8, HSDL1, HSP90AA1, HSPA4, HSPBAP1, HTRA3, HUS1, HYLS1, HYOU1, IDNK, IER2, IFNGR1, IFT140, IFT172, IFT27, IFT38, IFT46, IFTAP, IGFALS, IGFBP1, IGSF23, IKZF1, IL10RA, IL13, IL20RA, IL22RA2, IL27RA, IL2RB, IL31RA, IL4, IL6ST, ILK, ILRUN, IMMT, ING2, ING5, INHBA, INSIG1, INSYN2B, INTS10, INVS, IP6K3, IRAG2, IRF1, IRF2, ITK, ITPR1, ITPR3, JAG1, JAKMIP2, JAM2, JAML, JARID2, JPT2, JUNB, KANK1, KAT6B, KCNC4, KCNH2, KCNIP1, KCNK2, KCNK3, KCNMB1, KCNN4, KCNQ2, KCTD17, KCTD5, KDR, KHK, KIAA0232, KIAA0930, KIAA1755, KICS2, KIF1A, KIF3A, KIF6, KIFC1, KIRREL3, KIT, KITLG, KLB, KLC3, KLF13, KLF3, KLF6, KLHDC1, KLHDC2, KLHDC8A, KLHL1, KLHL38, KLHL5, KLLN, KMT2A, KPNA1, KPNA2, KRAS, KREMEN2, KRTCAP3, KTI12, L2HGDH, L3MBTL3, LAIR1, LAMP1, LARS1, LAX1, LBHD2, LCP2, LDB2, LDB3, LDLRAD3, LEAP2, LEMD2, LENG1, LENG8, LENG9, LGALS1, LGALS2, LGALS3BP, LIAS, LILRA1, LILRA2, LILRA4, LILRA5, LILRA6, LILRB1, LILRB2, LILRB3, LILRB4, LILRB5, LIMCH1, LIME1, LIPF, LIPJ, LIPK, LIPM, LITAF, LKAAEAR1, LMBR1, LMNTD1, LMO4, LNPK, LOC124904542, LOC400499, LONRF1, LPL, LPP, LRAT, LRFN2, LRP2BP, LRPPRC, LRR1, LRRC18, LRRC20, LRRC38, LRRC61, LRRC74B, LRRC8B, LRRC8C, LRRC8D, LRRN2, LRRN3, LSM11, LSM8, LYPD5, LZTR1, MAB21L1, MAB21L4, MAF, MAN1A1, MAN2B1, MANBAL, MAP3K5, MAP4K5, MAP7, MAP9, MAPK1, MAPK8, MAPK8IP3, MAPRE3, MARCHF6, MARK3, MARK4, MAST1, MAT2A, MBOAT7, MBTPS1, MCAM, MCEE, MCF2L, MCHR1, MDFI, MDM4, MED7, MEIKIN, MEIOB, MFAP3L, MFN2, MFNG, MFRP, MGAT2, MGAT3, MGMT, MGRN1, MICALL1, MIEF1, MIER3, MINPP1, MISP3, MKKS, MLST8, MLYCD, MMP16, MMRN2, MNX1, MOCS1, MOK, MPC2, MPHOSPH10, MPHOSPH6, MPLKIP, MPST, MPV17, MPZL1, MPZL2, MPZL3, MRFAP1, MRFAP1L1, MRFAP1L2, MRI1, MROH8, MRPL17, MRPL33, MRPL35, MRPL50, MRPS16, MRPS18C, MRPS34, MSANTD1, MSRB1, MSS51, MTCL2, MTERF4, MTFR2, MTMR10, MTX2, MXD1, MYADM, MYBPHL, MYCN, MYH9, MYL9, MYLIP, MYLK, MYO1D, MYOZ1, MYT1, N4BP2, NAA60, NACC1, NAGK, NAGPA, NAMPT, NANOS3, NAT2, NBAS, NBPF6, NCAM2, NCF4, NDRG3, NDST2, NDUFA10, NDUFA3, NDUFAF7, NDUFB10, NDUFB6, NDUFB9, NECAB2, NECTIN1, NECTIN2, NEK1, NEMF, NF1, NFASC, NFE2L2, NFIX, NFU1, NFYA, NHERF2, NHERF4, NHSL1, NIN, NIPAL4, NKAIN4, NKPD1, NKX2-2, NKX2-4, NKX6-1, NLRC3, NLRX1, NME3, NME7, NMRAL1, NMU, NNAT, NODAL, NOL11, NOL12, NOM1, NOS3, NOVA1, NPIPB2, NPNT, NPPB, NPW, NPY2R, NR4A2, NR4A3, NR5A2, NRBP1, NRDC, NREP, NRSN2, NSFL1C, NSMCE2, NSRP1, NSUN5, NSUN7, NTHL1, NTN3, NUAK2, NUB1, NUBP1, NUBP2, NUDT13, NUDT16L1, NUDT3, NUP133, NUP50, NUTM2A, NUTM2D, OARD1, ODF2L, OGDHL, OIT3, OMG, OPA3, OPN4, OPRL1, OPTC, OR52N1, OR52N4, OR6B3, OSBPL9, OSCAR, OSGIN1, OST4, OTOF, OTOS, OTUD7A, OVCH1, OXER1, P4HA1, P4HA2, PACSIN1, PAIP2B, PALD1, PALM3, PAM16, PAMR1, PAPOLG, PAPPA, PAPSS2, PAQR4, PARG, PARP14, PARP9, PASK, PATE1, PATL2, PAX1, PCBD1, PCBP1, PCDH9, PCID2, PCYOX1, PDCD6IP, PDE4D, PDGFB, PDGFC, PDGFRA, PDHX, PDIA5, PDLIM5, PDPN, PDS5A, PDSS2, PDXP, PERCC1, PEX13, PEX7, PFDN6, PGBD5, PGM2, PGP, PGR, PGS1, PHF1, PHF21B, PHLDB1, PI15, PI4KA, PICK1, PIK3C2B, PIK3CG, PITPNC1, PKD1, PKD1L1, PKDREJ, PKMYT1, PKNOX2, PLAU, PLAUR, PLB1, PLEK, PLEKHA6, PLEKHH2, PLOD1, PLPPR1, PLRG1, PMP22, PNO1, PODNL1, POFUT4, POLE2, POLR1A, POLR1G, POLR2F, POM121, POU4F3, PPA2, PPARA, PPDPF, PPIL2, PPL, PPM1B, PPM1F, PPM1G, PPM1H, PPM1N, PPP1R13L, PPP1R15B, PPP1R2B, PPP1R37, PPP1R7, PPP2R2B, PPP3CB, PPP3R1, PRAME, PRAMEF11, PRAMEF14, PRAMEF2, PRDM1, PRDM2, PRDX2, PREB, PRELP, PREPL, PRF1, PRIMPOL, PRKAG2, PRKD3, PRM1, PRM2, PRM3, PROKR1, PROM1, PROX1, PROZ, PRPF31, PRPF38B, PRR5L, PRSS21, PRSS22, PRSS27, PSAP, PSD3, PSMA5, PSMD12, PSMF1, PSRC1, PTCD3, PTEN, PTGR3, PTHLH, PTK6, PTPN14, PTPRC, PTTG2, PTX4, PUS10, PUS3, PUS7, PVALB, PVR, QPCT, QRSL1, RAB11FIP4, RAB26, RAB5IF, RAC2, RAD21L1, RAD23A, RAD50, RAG1, RANBP17, RAPGEF6, RARRES2, RASA3, RASEF, RASSF3, RASSF8, RBCK1, RBFOX1, RBFOX3, RBKS, RBL1, RBM27, RBM33, RBM47, RBX1, RCOR1, RCSD1, REEP1, REEP5, REL, RELB, REN, REPIN1, RETSAT, RFC1, RFX1, RGL2, RGS12, RGS19, RHEB, RHOH, RIBC2, RIGI, RING1, RINT1, RLIG1, RMI2, RNASEH2A, RNF11, RNF135, RNF139, RNF151, RNF181, RNF26, RNF32, RNLS, RNPEPL1, RNPS1, ROGDI, ROPN1, ROPN1L, RPL3, RPL36AL, RPL3L, RPL9, RPN2, RPRD1B, RPS10, RPS18, RPS19BP1, RPS2, RPS25, RPS29, RPS9, RPUSD4, RRP8, RSL1D1, RSPO4, RTBDN, RTEL1, RTL1, RWDD4, RXRB, RXYLT1, SACK1F, SAMD1, SAMD10, SAMD3, SAMHD1, SANBR, SARS1, SAV1, SCGB3A2, SCN2B, SCN4B, SCRT2, SDCBP2, SDF2L1, SDHAF3, SEC14L5, SEC22A, SEC24C, SELENOF, SEM1, SEMA5A, SEMA5B, SEPTIN12, SEPTIN2, SEPTIN8, SERPIND1, SERTM1, SETD3, SETD9, SETMAR, SFT2D2, SFTPB, SGSH, SGSM3, SH2D4A, SH2D6, SH3BP1, SH3GLB1, SH3RF1, SH3TC1, SHF, SHH, SHLD2, SHROOM1, SIRAL1, SIRAL2, SIRPB1, SIRPB2, SIRPD, SLA2, SLC16A8, SLC18A1, SLC18A3, SLC19A2, SLC1A2, SLC22A4, SLC22A5, SLC25A13, SLC25A17, SLC25A29, SLC25A4, SLC25A47, SLC28A2, SLC29A3, SLC2A4RG, SLC30A3, SLC30A4, SLC35D3, SLC35F6, SLC37A4, SLC39A11, SLC39A7, SLC3A1, SLC49A4, SLC4A1AP, SLC4A2, SLC52A3, SLC5A6, SLC6A17, SLC6A4, SLC7A4, SLC9D1, SLX4, SMARCA2, SMARCAD1, SMARCD3, SMC1B, SMG9, SMIM14, SMIM22, SMIM29, SMIM35, SMPD1, SMU1, SNAP25, SNAP29, SNN, SNPH, SNRNP27, SNRPC, SNRPE, SNRPG, SNRPN, SNURF, SNX13, SNX17, SNX25, SNX29, SOBP, SOCS1, SOCS3, SOHLH2, SORCS2, SORD, SORT1, SOS2, SOSTDC1, SOWAHA, SOX11, SOX12, SOX13, SOX18, SOX30, SOX9, SPACA3, SPART, SPATA31H1, SPDEF, SPDL1, SPG11, SPINK1, SPINK5, SPMIP7, SPOCK2, SPSB3, SQLE, SQOR, SRC, SRD5A3, SRGAP1, SRL, SRMS, SRP19, SRPK2, SRPRA, SRXN1, SSH2, SSTR2, SSTR3, SSTR4, ST13, ST3GAL4, ST3GAL5, STAMBPL1, STARD4, STK25, STK32A, STK32B, STMN3, STOX2, STRIP1, STRN, STT3A, STX10, STX17, STX18, STXBP3, STXBP6, SUCLG1, SUGCT, SUMF1, SUN3, SUPT7L, SUSD5, SYCE2, SYNGAP1, SYNGR1, SYNGR2, SYNGR3, SYNPO2L, SYPL1, SYPL2, TAB1, TAC1, TADA2B, TAF10, TAF13, TAF1L, TAF5L, TAFA5, TAPBP, TAPT1, TATDN1, TBC1D1, TBC1D14, TBC1D16, TBC1D20, TBC1D22A, TBC1D24, TBC1D26, TBC1D30, TBL2, TBL3, TCEA2, TCERG1, TCERG1L, TCF15, TCF7L1, TDO2, TECPR2, TEDC2, TEFM, TEKT3, TEKT5, TELO2, TENM3, TET2, TEX10, TEX261, TFAP4, TFDP1, TFEB, TFPT, TGFA, TGIF2, TGM2, TGOLN2, THADA, THAP4, THAP7, THBD, THG1L, THY1, TIA1, TIMCC, TIMD4, TIMM10B, TIMM23B, TIMP2, TIPRL, TIRAP, TK1, TLDC2, TLE4, TLR1, TLR10, TLR6, TMC4, TMC6, TMC8, TMCC2, TMEFF1, TMEM128, TMEM132E, TMEM150A, TMEM156, TMEM165, TMEM167B, TMEM176A, TMEM176B, TMEM191C, TMEM200A, TMEM204, TMEM214, TMEM215, TMEM218, TMEM235, TMEM25, TMEM255B, TMEM273, TMEM65, TMEM74B, TMEM81, TMEM98, TMPRSS6, TMSB10, TMTC1, TMTC3, TMUB1, TNC, TNFAIP2, TNFRSF17, TNFRSF1B, TNFRSF6B, TNFRSF8, TNFSF8, TNP2, TNPO2, TNRC6B, TNRC6C, TNS3, TOMM40, TOP3B, TOPORS, TP63, TPD52L2, TPP1, TPRG1, TPSAB1, TPSB2, TPSD1, TPSG1, TRABD2A, TRAF3, TRAF6, TRAF7, TRAP1, TRAPPC11, TRAPPC4, TRAPPC6A, TREH, TREM1, TREM2, TREML1, TREML2, TRIB1, TRIB3, TRIM16, TRIM22, TRIM3, TRIM34, TRIM44, TRIM5, TRIM50, TRIM54, TRIM6, TRIM67, TRIM69, TRIM74, TRIOBP, TRIR, TRMT1, TRMT44, TRMT61A, TRMT9B, TRMU, TSC2, TSEN34, TSLP, TSPAN13, TSPO2, TSR3, TST, TTC13, TTC19, TTC36, TTC38, TTC39A, TTI1, TTYH1, TUBGCP3, TUSC3, TVP23A, TVP23C, TXLNB, TXN2, TXNDC11, TXNDC12, TYW1B, TYW2, TZMP1, UBALD1, UBE2I, UBE2K, UBE2L3, UBE3A, UBE3C, UBE4A, UBL4B, UBN1, UBP1, UBQLN1, UBQLNL, UCHL1, UCKL1, UCN, UFSP2, UGDH, UNC5B, UNKL, UPK2, UPK3A, UPP1, UPP2, UQCC2, UQCC4, UQCRQ, URB2, USP2, USP36, USP39, USP54, VAMP5, VAMP8, VASN, VASP, VAX2, VCL, VCPKMT, VIT, VN1R2, VPS11, VPS13D, VPS52, VSIG10L2, VSIR, VSTM1, VSTM2L, VSTM4, VWC2, WAPL, WARS1, WASHC2A, WASHC5, WDFY3, WDFY4, WDR19, WDR20, WDR25, WDR36, WDR46, WDR47, WDR83, WDR83OS, WDR86, WWC2, XCL1, XCL2, XPNPEP3, XPOT, XRCC3, YDJC, YIPF7, YJU2B, YPEL1, YTHDF1, YY1, ZBED11, ZBED6, ZBTB22, ZBTB46, ZBTB49, ZC3H11A, ZC3H7A, ZCCHC10, ZCCHC3, ZFP36L2, ZFYVE21, ZG16B, ZGPAT, ZNF112, ZNF155, ZNF174, ZNF180, ZNF189, ZNF221, ZNF222, ZNF223, ZNF224, ZNF226, ZNF227, ZNF229, ZNF233, ZNF234, ZNF235, ZNF28, ZNF280B, ZNF285, ZNF286A, ZNF296, ZNF320, ZNF326, ZNF347, ZNF404, ZNF415, ZNF428, ZNF442, ZNF443, ZNF45, ZNF468, ZNF490, ZNF500, ZNF512, ZNF512B, ZNF513, ZNF516, ZNF525, ZNF563, ZNF564, ZNF572, ZNF597, ZNF598, ZNF600, ZNF611, ZNF638, ZNF644, ZNF665, ZNF677, ZNF709, ZNF761, ZNF765, ZNF775, ZNF791, ZNF799, ZNF813, ZNF816, ZNF83, ZNF839, ZNF845, ZNF888, ZNHIT6, ZPBP, ZSCAN32, ZSWIM4, ZSWIM7, ZSWIM8
Column: hcg-15-e003712-s002.xlsx-Table_S9-Unnamed_51

Paper: PMC9770120 (part 1 of 2)
